Paper: PMC6092567
Source: Rummagene, which extracts columns of genes from supplementary tables. Genes are given as human symbols even where the study used another organism, and not in the table's order.

Column: fimmu-09-01661.nxml--Gene_symbol
Caption: in Supplementary Material, we selected 47 genes for qRT-PCR profiling of 100 placentas (Table **3**)  Genes included in the placental qRT-PCR validation studyARNT2BCL3BCL6BTG2CDKN1ACGBCLCCLDN1CRHCSH1CYP19A1DUSP1ENGERVFRDE1ERVWE1ESRRGFBLN1FLT1GATA2GCM1GH2HLFHSD11B2HSD17B1IKBKBINSL4JUNBKITLEPLGALS13LGALS14LGALS16LGALS17AMAPK13NANOGPAPPAPAPPA2PGFPLAC1POU5F1SIGLEC6TEAD3TFAMTFAP2ATPBGVDRZNF554
Genes (45): VDR, CDKN1A, CRH, BCL3, ARNT2, PGF, FBLN1, TPBG, TFAP2A, ERVFRD-1, MAPK13, FLT1, HSD17B1, GH2, CYP19A1, INSL4, ZNF554, GCM1, IKBKB, PAPPA, LGALS13, POU5F1, CLC, HLF, CSH1, DUSP1, NANOG, ERVW-1, LGALS16, TEAD3, TFAM, CLDN1, HSD11B2, BCL6, JUNB, ESRRG, SIGLEC6, PLAC1, LGALS14, GATA2, LEP, BTG2, PAPPA2, KIT, ENG
